Paper: PMC7368587
Source: Rummagene, which extracts columns of genes from supplementary tables. Genes are given as human symbols even where the study used another organism, and not in the table's order.

Column: pgpm-13-199.nxml--Gene
Caption: and genotype frequencies of the selected variants among 166 Chechen subjects are listed in **Table 2**  The Minor Allele Frequencies and HWE p Values for the VIP Variants in Chechen (N= 166)MTHFRArs1801133CDPYDTPTGS2SCN5ANR1I2P2RY12GP2RY1rs701265ADH1AADH1BADH1CHMGCRADRB2rs1042714rs1800888AHRKCNH2rs3807375KCNJ11SLCO1B1VKORC1rs9934438SLC19A1rs1051266rs1131596CYP2J2CYP3A5rs776746CYP3A4rs4986910rs4986909rs12721634rs2740574CYP2C19rs4244285CYP2C9CYP2A6rs1801272rs28399433CYP2B6rs28399499CYP2D6rs28371725rs61736512rs28371706rs5030656UGT1A1rs10929302rs4148323COMTGSTP1rs1138272
Genes (30): UGT1A1, SLC19A1, NR1I2, AHR, CYP2A6, P2RY1, TBXT, CYP2B6, SLCO1B1, CYP2C19, ADH1C, CYP3A4, KCNH2, ADH1B, SCN5A, ADRB2, DPYD, CYP2C9, HMGCR, GSTP1, KCNJ11, CYP2J2, MTHFR, P2RY12, ADH1A, VKORC1, CYP2D6, CYP3A5, COMT, PTGS2
